Paper: PMC12219105
Source: Rummagene, which extracts columns of genes from supplementary tables. Genes are given as human symbols even where the study used another organism, and not in the table's order.

Column: 41598_2025_3781_MOESM3_ESM.xlsx-Sheet_1-Unnamed_0
Genes (809): ABCA1, ABCA3, ABCA8, ABCB8, ACBD3, ACOT13, ACOX2, ACVR1B, ADAM12, ADAM15, ADARB1, ADGRA2, ADI1, ADK, ADPRM, AGPAT5, AHCYL1, AK6, AKR7A2, AKTIP, ALDH4A1, ALDOA, AMDHD2, AMIGO2, AMZ2, ANK3, ANKRD11, ANTKMT, ANXA10, AOX1, AP1S2, AP5Z1, APLP1, APOL6, APRT, ARAF, ARF6, ARHGDIB, ARHGEF3, ARMCX5, ARNT2, ARSB, ASPSCR1, ATG13, ATG14, ATG9A, ATP13A2, ATP2B4, ATP5F1C, ATP5F1D, ATP6V0C, ATP6V0D1, ATP8B1, ATP8B2, ATXN7L3B, B4GALT5, BAD, BAG6, BANF1, BCCIP, BCKDHB, BCL2L1, BCR, BDH2, BDKRB1, BET1, BEX1, BEX4, BHLHE40, BID, BIRC5, BLMH, BLTP2, BMPR2, BNC2, BOP1, BRD4, BRMS1, BSG, BST2, BTBD2, BUB1, C11orf71, C1GALT1C1, CACNA2D1, CACNB4, CADM1, CAMK1, CAPZA2, CARMIL1, CASK, CASP1, CASP2, CASP4, CAV2, CCDC22, CCDC28A, CCDC51, CCDC59, CCND1, CCNL1, CD151, CD200, CD248, CD44, CD58, CD81, CDA, CDC14B, CDC34, CDC37, CDC42, CDC42EP1, CDC45, CDC6, CDK2AP2, CDK7, CDK9, CDKAL1, CDKN2A, CDO1, CEBPD, CELF2, CEMIP, CENPB, CENPT, CEPT1, CHP1, CHRDL1, CHST2, CHURC1-FNTB, CIAO3, CLEC2B, CLEC3B, CLIC4, CLIP2, CLK1, CLK4, CLTB, CNN3, CNOT2, CNOT3, COL18A1, COL6A1, COL6A2, COMMD10, COPE, COPG1, COQ4, CORO1B, COX20, COXFA4L2, CPE, CPED1, CPNE1, CREB1, CREM, CRIP1, CRIP2, CRIPT, CRISPLD2, CRKL, CRYZ, CSF2RB, CSGALNACT2, CST3, CSTA, CTNNAL1, CTNS, CTSD, CTSZ, CUTC, CYB5R2, CYBA, CYP1B1, DAAM1, DAPK3, DCAF15, DCAKD, DCTN5, DDIT4, DDX17, DDX3Y, DDX49, DECR1, DEPTOR, DET1, DGAT1, DGCR6, DGKZ, DGUOK, DHCR7, DICER1, DIP2C, DKK2, DMPK, DNAJC12, DNAJC17, DNAJC2, DNAJC6, DND1, DNM2, DNMBP, DOP1B, DPH5, DPP4, DPP8, DRC9, DYNC2LI1, ECHDC2, ECT2, EDNRA, EEA1, EEF1AKMT3, EFEMP1, EFHD1, EFHD2, EGF, EHBP1L1, EIF3E, EIF3H, EIF3J, EIF4G1, EIF5A, ELMO2, ELN, ELP5, EMCN, EMILIN1, EML4, EMP3, ENG, ENOSF1, ENOX1, EPHA2, EPRS1, ERBB2, ERCC2, ERCC6L, ERI3, ERLIN2, ETS2, ETV5, EVA1B, EXOSC4, FABP3, FADS2, FAM89B, FANCI, FBLN1, FBLN5, FBXO9, FCGRT, FDXR, FGF1, FGGY, FILIP1L, FKBP11, FKBP8, FLG, FLNA, FMO5, FMOD, FSCN1, FSTL3, FUCA1, G6PC3, GABARAPL1, GABARAPL2, GALK1, GALNT1, GALNT3, GAMT, GAS1, GBA1, GBP1, GCH1, GGNBP2, GGT5, GINS1, GINS4, GK, GLS, GLT8D2, GMPR, GNA11, GNB2, GNS, GOLM1, GP1BB, GPAA1, GPC1, GPR137, GPS1, GRIK2, GRK2, GSE1, GSTA1, GSTA4, GSTT1, GSTT2, GTF2B, GTF2F1, GTF3C1, GTSE1, H1-10, H2AC6, H2AX, HAPLN1, HEBP2, HEMK2, HGS, HILPDA, HLA-B, HLA-DPB1, HMG20B, HNRNPL, HOMER3, HOXB2, HPCAL1, HRAS, HSF1, HSPA12A, HSPB1, HSPB2, HSPD1, IDUA, IFI6, IFIT1, IFT52, IGFBP6, IL15, IL17RC, IL6, ILF3, INHBA, INPP4A, IPO8, IRF2, IRF2BP1, ISG15, ITGA2, ITGA5, ITGA6, ITGB3BP, IVNS1ABP, JCHAIN, JUND, KCNE4, KCNK2, KIAA0040, KIF11, KIZ, KLC2, KLF13, KLF2, KLF6, KLHL22, KMT5A, KRT14, LAMA5, LAMC2, LAMP1, LARP7, LDB2, LIMA1, LIMD1, LIN37, LIPT1, LITAF, LMCD1, LMF1, LMF2, LMNA, LOC728392, LPCAT4, LPXN, LRFN4, LRP4, LRRC17, LRRK1, LSM12, LSM14B, LTBP2, LTBP3, LTBP4, MACIR, MAD1L1, MAFG, MAGT1, MAN1C1, MAN2A1, MAOB, MAP1B, MAP1S, MAP2K2, MAP3K3, MAP3K5, MAP4, MAP9, MAPRE3, MAZ, MCL1, MCM5, MCM7, MDH1, MDK, MED16, MEGF6, MEIS2, METAP2, METTL18, METTL3, METTL5, MFAP2, MGAT1, MGAT2, MGAT4B, MGLL, MICAL2, MLH3, MMP14, MN1, MNAT1, MOCS1, MOXD1, MRPL2, MRPL24, MRPL28, MRPL42, MRPS10, MRPS22, MRPS30, MRPS31, MT1E, MTA2, MXI1, MXRA8, MYG1, MYH10, MYO6, NAA35, NADK, NCAPG, NCAPH2, NCK1, NCOA1, NCOA2, NDN, NDUFS7, NECTIN2, NEDD9, NEFH, NFATC2IP, NFIC, NFIX, NFKB2, NHEJ1, NHERF2, NIT2, NME5, NMI, NMRK1, NOC4L, NOL12, NOL3, NPAS1, NPAS2, NPIPA5, NR1H2, NR2F6, NRCAM, NRSN2, NSA2, NSD2, NT5DC2, NT5E, NUCB1, NUCKS1, NUDT11, NUDT3, NUP37, ODF2, OGDH, OGFOD2, OGFRL1, OGN, OLR1, OXSM, P3H2, PACS2, PALM, PAMR1, PAPPA, PBX3, PC, PCBP2, PCDH7, PCYOX1, PCYT2, PDCD1LG2, PDGFRL, PDHA1, PDLIM5, PDLIM7, PDP1, PEMT, PER2, PEX12, PFKL, PFN1, PGAP6, PGRMC1, PHACTR2, PHF10, PHLDA3, PIEZO2, PIGF, PIK3C2B, PIN1, PIP5K1A, PIP5K1C, PITPNM1, PITX1, PKN1, PKP4, PLA2G15, PLCB1, PLD3, PLEC, PLK1, PLOD1, PLOD3, PML, PMPCB, PNKP, PNO1, PNPLA4, PNPLA6, POLD1, POLR1C, POMGNT1, POMZP3, POR, PORCN, PPP1CA, PPP1R14B, PPP3R1, PPWD1, PQBP1, PRKAG1, PRKCSH, PRKD1, PRMT7, PROCR, PRPF31, PRPF6, PRPS1, PRPSAP2, PRRC2A, PSEN1, PSMA3, PSMC2, PSMC3, PSMD10, PSMG2, PSPH, PTDSS2, PTER, PUDP, PUF60, PYGB, PYGL, QSOX1, R3HDM4, RAB1B, RABGGTA, RABGGTB, RAC2, RAD23B, RAD9A, RAI2, RALY, RANGAP1, RAPGEF2, RASGRP1, RASGRP2, RBBP5, RBM25, RBP1, RCC1, RCN3, RFC2, RFNG, RGS20, RHOC, RHOD, RIDA, RNASEH2A, RNF126, RNF130, RNF146, RNH1, RP2, RPA1, RPIA, RPL13A, RPL26L1, RPL31, RPL38, RPN1, RPP25, RPP38, RPS4Y1, RPS6KA3, RRBP1, RREB1, RSL24D1, RTN1, RUSF1, RWDD2A, SAC3D1, SACM1L, SAFB, SALL2, SAP18, SATB1, SAV1, SCAMP2, SCAMP4, SCARB2, SEC22B, SERPINF1, SGCA, SGMS1, SGTA, SH2D4A, SH3BGRL, SH3BP5, SH3GLB2, SIGIRR, SINHCAF, SLC12A2, SLC12A8, SLC16A1, SLC16A2, SLC18A2, SLC1A4, SLC24A1, SLC24A3, SLC25A1, SLC29A1, SLC38A1, SLC38A4, SLC39A4, SLC3A2, SLC4A2, SLC5A3, SLC61A1, SLC6A9, SLC75A1, SLC7A1, SLC7A5, SLIT2, SMAD1, SMAD3, SMAD5, SMARCB1, SMIM8, SMN1, SMPDL3A, SMTN, SNRPB2, SNX2, SOAT1, SON, SORBS3, SORT1, SOX9, SPAG16, SPAG5, SPHK1, SPINT2, SPOCK1, SPTAN1, SPTBN1, SRPRA, SRSF11, SRSF6, SSR3, ST13, STAT2, STIMATE, STT3A, STXBP2, SUMO1, SUPT4H1, SYNC, SYNGR2, SZRD1, TAB2, TAF12, TAF13, TANK, TAOK2, TBC1D5, TBC1D8B, TBL1X, TBL3, TCEAL1, TCF20, TCF25, TCF3, TCIRG1, TEAD1, TECR, TES, TESK1, TFAP2A, TFE3, TGFB1I1, THAP7, THBS1, THBS2, THG1L, THOC6, THOP1, THUMPD2, THYN1, TIMM9, TLE5, TM9SF1, TM9SF4, TMED3, TMEM14A, TMEM158, TMEM160, TMEM222, TMEM242, TMEM243, TMEM259, TMEM87A, TMOD3, TNFRSF10D, TOB2, TOLLIP, TOM1, TOM1L1, TOP1, TPD52L2, TPK1, TPM4, TPRA1, TRABD, TRAK1, TRAPPC3, TRIM28, TRPS1, TSPAN12, TSR3, TUBA4A, TUBB4B, TUBGCP2, TUG1, TUSC3, UBA1, UBE2M, UBE2N, UBE2S, UBE4B, UBTF, UVRAG, VAMP1, VAMP2, VARS1, VASP, VCAN, VEGFB, VPS51, VPS9D1, WASF2, WASHC3, WDR13, WDR18, WWP2, XAB2, XRCC4, YAF2, YWHAE, ZBTB48, ZDHHC13, ZFP36L2, ZFTRAF1, ZMYM6, ZNF10, ZNF106, ZNF133, ZNF217, ZNF227, ZNF232, ZNF264, ZNF32, ZNF354A, ZNF423, ZNF516, ZNF652, ZNF706, ZNG1A, ZSCAN31

Column: 41598_2025_3781_MOESM5_ESM.xlsx-Sheet_1-SYMBOL; 41598_2025_3781_MOESM5_ESM.xlsx-Sheet_1-ENSEMBL
Genes (56): ABCA1, ADAM15, AMDHD2, ATP6V0D1, BMPR2, CCDC28A, CD44, CHP1, CLEC3B, CNN3, DCTN5, DDIT4, DDX17, DECR1, DEPTOR, DNMBP, DRC9, ENG, FAM89B, GABARAPL2, GINS1, GLS, GTF2B, IFIT1, ITGA2, LARP7, LIMD1, LMCD1, LPXN, LRRC17, MAP3K5, MDH1, NFIX, NIT2, NMI, NPAS2, OGFOD2, PIP5K1A, PITPNM1, PLCB1, PLEC, PMPCB, PSEN1, RHOC, RNF130, RPN1, SAV1, SH3GLB2, SLC24A3, SLC39A4, SMIM8, TMEM87A, TUSC3, VASP, ZBTB48, ZNF232
